Paper: PMC4990229
Source: Rummagene, which extracts columns of genes from supplementary tables. Genes are given as human symbols even where the study used another organism, and not in the table's order.

Column: kepi-11-08-1192736.nxml--Gene
Caption: containing at least 3 significant CpG sites with between-group (β > 0.1) methylation differences (**Table 1**)  Genes with at least 3 significant CpG sites (β difference > 0.1)TNFRSF6BCPT1BDND1PGAM2C2orf27BPF4NANOS2GLI4LRRC24RAXRXFP3AK7SPRED3RFPL2ZNF837FKRPKIAA1875C1orf35LRRC14WDR55PRRT3FAM83HTOR4ACYTH2DBNLELANESYCE1PNPLA2LMTK3DXONME4ZBTB22CELSR3KCNE1ZNF707HLA-DQB2PCDHGA1CCDC144APCDHGA2PCDHGA3PTRFPCDHGB1STK19LYPD1NOX5PCDHGA4PRSS50UNC45AVPS37BGPR39PCDHGB2ADAMTS10FCGR3AFCGR2BRTEL1RYR1PCDHGA5PCDHGB3PCDHGA6KIF25MRPS22NR1H2PCDHGA7MPRIPPCDHGB4TNXBSPRNPCDHGA8PTPRN2
Genes (68): VPS37B CPT1B FCGR3A CCDC144A GPR39 PCDHGA2 C1orf35 WHR1 SYCE1 WDR97 LYPD1 PRSS50 ZNF707 UNC45A RYR1 NME4 DBNL PRRT3 KCNE1 ZBTB22 TOR4A CYTH2 NANOS2 RAX PCDHGB3 PCDHGA1 RFPL2 CELSR3 PCDHGA4 PGAM2 DND1 FKRP FCGR2B PNPLA2 DXO PCDHGA5 PF4 LRRC14 LMTK3 AK7 ELANE PCDHGB4 SACK1H KIF25 PCDHGA7 SPRED3 PCDHGA8 HLA-DQB2 MPRIP LRRC24 NR1H2 PCDHGA3 PCDHGB2 PCDHGA6 CAVIN1 NOX5 ADAMTS10 RTEL1 WDR55 SPRN ZNF837 GLI4 PTPRN2 PCDHGB1 MRPS22 TNFRSF6B TNXB RXFP3
